Paper: PMC13641872
Gene lists read by software from the paper's tables and supplementary files (Rummagene). Names were converted to human gene symbols, whatever the organism studied; row order is not kept.

Column: v1.xml-Table_1-Disease; v1.xml-Table_2-Disease
Genes (5): DMD, LY86, MGAM, PMP22, SMN1
